Source: Rummagene, which extracts columns of genes from supplementary tables. Genes are given as human symbols even where the study used another organism, and not in the table's order.

Genes (29): CSF1R, APOA1, SEZ6L2, ENPP2, RTBDN, SERPINA1, C1QB, CFB, KLKB1, SLC25A6, FETUB, C2, LRP1, CCN2, HEXA, TIMP1, IGFBP6, C1RL, NEO1, HRG, ABCG1, IMPG2, ORM1, SERPINA3, ERVMER34-1, HABP2, PON1, TYRP1, LYVE1
Column: iovs-64-14-14_s004.xlsx-Sheet1-Protein
Caption: upregulated proteins and 5 downregulated proteins at the P < 0.05 level (Fig. 2B, **Supplementary Table S4**)  Supplement 4

Genes (60): LCAT, CALM1, PPIA, ARPC3, HEXA, NPVF, PYGL, RPN1, LAMP2, EEF2, TYRP1, ACTN4, PEBP1, CHL1, MET, MIF, FSCN1, NPM1, ACAA1, SERPINA1, CAP1, LBP, SCN2A, FABP5, NTM, HBB, OLFM2, PMEL, GPR37, LSAMP, GPNMB, LYVE1, ALDOA, MSTN, APLP2, PVR, EEF1G, PGK1, SUN3, TKT, PRDX1, LDHB, LMAN2, CAPG, PARK7, ACTG1, IGFBP6, ANXA5, GAA, FSTL5, GSTP1, ALDOC, PRDX2, SEZ6, TIMP1, C1QB, SPAG1, PGAM1, HSPB1, GOLM1
Column: iovs-64-14-14_s003.xlsx-Sheet1-Protein
Caption: upregulated proteins and 10 downregulated proteins at the P < 0.05 level (Fig. 2C, **Supplementary Table S3**)  Supplement 3

Paper: PMC10653261
